Paper: PMC8298514 (part 8 of 8)
Source: Rummagene, which extracts columns of genes from supplementary tables. Genes are given as human symbols even where the study used another organism, and not in the table's order.

Column: 41467_2021_24813_MOESM17_ESM.xlsx-PDAC_Diff_SE_TPM-Symbol
Caption: (gain) and downregulated (loss) genes accounted for the majority of the DEGs (Supplementary Fig. **15**)  Supplementary Data 15
Genes (77): ADAM8, ADM, AHNAK2, ANO1, ANXA1, BCL2, BCL2L14, BMAL2, C1orf116, CD2, CD34, CD74, CDH1, CDKN2C, CLDN4, CTNNBIP1, CTTN, CYTIP, EEIG1, EHF, EPB41L1, EPHA2, EPPK1, ERRFI1, FOXA1, GRHL2, HCST, HDGF, HK2, HLA-DMA, HLA-DRB1, HMGA1, ID2, IER5L, IGF2BP3, IMPA2, IRX5, ITPR3, JAG1, KLF5, KLF9, LAPTM5, LGALS3, LGALS7B, LSP1, LY6D, MALL, MST1R, MUC4, MYEOV, MYOF, OVOL1, PERP, PMEPA1, PPL, PSCA, PYGB, RASSF2, RCSD1, SACK1D, SFN, SIM2, SLC45A4, SMURF1, SOCS1, SOCS3, SOX4, SOX9, SPINT2, SRGN, TMBIM1, TMC6, TMSB10, TRIM29, VEGFA, VPS37B, ZNF831

Column: 41467_2021_24813_MOESM17_ESM.xlsx-CA_Diff_SE_TPM-Symbol
Caption: (gain) and downregulated (loss) genes accounted for the majority of the DEGs (Supplementary Fig. **15**)  Supplementary Data 15
Genes (209): ADAM8, ADAP1, AHNAK, AHNAK2, AMOTL2, ANO1, AOPEP, ARF6, ARHGEF1, ARHGEF10L, ARID5A, ATF4, ATP5F1D, ATP8B1, AZIN1, BAG3, BCL2L14, BDKRB2, BMAL2, BRD2, C1orf116, CAPZB, CASZ1, CBX3, CCDC85C, CCDC88C, CCND1, CCR6, CD2, CD34, CD44, CDH1, CDKN2C, CEBPA, CEBPD, CELF2, CITED2, CLDN4, COTL1, CRYAA, CSNK1E, CTBP2, CTTN, CUEDC1, CWH43, CYTIP, DAD1, DDX6, DGLUCY, DUSP2, EDAR, EMP1, EN1, EPB41L1, EPHA2, EPPK1, ETS2, FADD, FAM117A, FBXL14, FGF3, FJX1, FKBP5, FNDC3B, FOXA1, FRAT1, FSCN1, GATD3, GFOD1, GNAS, GPR132, GRHL2, GSN, H6PD, HAAO, HDGF, HK2, HMGA1, HSP90AA1, HSPE1-MOB4, ID2, IGF2BP3, IKZF1, IL10RA, IL16, IL1R2, IL4R, IMPA2, INTS1, IQSEC1, IRX4, IRX5, ITGA5, ITPR3, JARID2, KBTBD2, KHDRBS2, KLF2, KLF5, KLF9, LBH, LDHA, LGALS3, LIMS1, LITAF, LMNA, LMO4, LRP5, LSP1, LYST, MALL, MAML3, MAT2B, MCF2L, MEIS1, MFHAS1, MMP25, MRPL33, MRPS18B, MTUS1, MUC4, MYO18A, MYOF, NFIB, NR1D1, NRP2, OSM, PAX9, PDE4B, PERP, PLLP, PMEPA1, PPL, PPM1F, PRKAR1B, PROC, PSMC4, PVRIG, PYGB, RALGDS, RAPGEF5, RASA3, RASSF2, RESF1, RFX2, RHOH, RNF19A, ROCK1, RPL35, RREB1, RUNX3, SBNO2, SDC4, SEMA3F, SEMA4C, SGMS1, SH3GL1, SHB, SIM2, SIRPA, SLAMF1, SLC12A7, SLC1A2, SLC35F6, SLC7A1, SLC7A5, SMARCA2, SMCHD1, SMURF1, SORL1, SOX4, SOX9, SPHK1, SPOCK2, SPSB1, SQSTM1, ST3GAL1, ST3GAL4, STK17B, STX16, SYNCRIP, SYPL1, TBCD, TCF7, TMC6, TMCC2, TMEM238L, TMSB10, TOB1, TP73, TPCN1, TRA2B, TRAF3IP3, TRIM29, TRMT44, TTC9, TUBA1C, VDAC2, VEGFA, VPS37B, WASF2, WDR74, WIPF1, ZBTB7A, ZFHX3, ZFP36L1, ZFP36L2, ZNF267, ZXDA

Column: 41467_2021_24813_MOESM20_ESM.xlsx-TF_exp_TPM-TF
Caption: LNC groups compared to the normal esophageal epithelium group (Fig. 4d and Supplementary Data **18**)  Supplementary Data 18
Genes (132): ARID5B, ATF4, BCL6, BHLHE40, CEBPA, CEBPB, CEBPD, DBP, DLX2, EGR1, EGR3, EHF, ELF1, ELF2, ELF3, ELF4, EN1, EN2, ESRRA, ETS1, ETS2, ETV6, FLI1, FOS, FOSL2, FOXA1, FOXC1, FOXJ1, FOXJ2, FOXK1, FOXO1, FOXO3, FOXP1, FOXP2, GATA3, GATA5, GFI1, GLI2, GRHL1, HES1, HIF1A, HIVEP2, HOXA2, HOXA9, HOXD13, IKZF1, IRF1, IRF2, IRF6, IRF8, IRX5, JUN, JUNB, JUND, KLF12, KLF13, KLF4, KLF5, KLF7, MAF, MAFB, MAFF, MAFK, MECOM, MEF2D, MEIS1, MEIS2, MNT, MYC, MYCN, NFATC1, NFATC2, NFE2L2, NFIB, NFIX, NFKB2, NR2F2, NR2F6, NR3C1, NR4A1, NR4A2, OSR1, PATZ1, PAX5, PAX9, PITX1, POU2F2, PRDM1, RARA, RARG, RELA, RFX1, RREB1, RUNX1, RUNX2, RUNX3, RXRA, SMAD3, SNAI2, SOX1, SOX10, SOX12, SOX13, SOX2, SOX4, SOX9, SP1, SP2, SP3, SPI1, SREBF1, TCF3, TCF4, TCF7, TCF7L2, TEF, TFAP2A, TFAP2C, TFCP2L1, TFEB, TGIF1, TP63, USF2, XBP1, YY1, ZBTB16, ZBTB7A, ZBTB7B, ZBTB7C, ZEB1, ZNF217, ZNF519

Column: 41467_2021_24813_MOESM21_ESM.xlsx-TFs_CytoscapeInput-edges-from
Caption: predicted by common gained or LNC-specific gained enhancers (Supplementary Fig. 16c and Supplementary Data **19**)  Supplementary Data 19
Genes (89): ARID3A, BATF, BCL6, BCL6B, CEBPB, E2F6, EBF1, EBF2, ELF3, ERG, ETV1, ETV4, FOXA1, FOXO1, GABPA, GATA2, GFI1, HOMEZ, HOXD11, HOXD13, IRF3, IRF7, JUNB, KLF7, KLF9, MAFB, MAX, MEIS1, MXI1, MYBL1, MYC, MZF1, NF1, NFATC1, NFE2L2, NFIA, NFIC, NFKB1, NR4A1, NR5A2, NRF1, OSR1, OTX1, PLAGL1, POU3F1, POU5F1, POU6F1, POU6F2, PRDM10, RARA, RBPJ, REL, RELA, RFX2, RFX7, RHD, RORC, RXRA, SIX1, SOX13, SOX2, SP1, SP100, STAT4, STAT5A, STAT5B, TBP, TBX21, TCF12, TCF3, TCF4, TEAD2, TEAD3, TEAD4, TFAP2C, YY1, YY2, ZBTB7A, ZFX, ZIC1, ZIC2, ZNF143, ZNF322, ZNF354C, ZNF416, ZNF519, ZNF711, ZNF740, ZNF8

Column: 41467_2021_24813_MOESM21_ESM.xlsx-TFs_CytoscapeInput-edges-to
Caption: predicted by common gained or LNC-specific gained enhancers (Supplementary Fig. 16c and Supplementary Data **19**)  Supplementary Data 19
Genes (86): ARID5A, ATF1, ATF3, BATF, BCL6, BCL6B, CEBPB, E2F2, E2F6, ESRRA, ETV1, ETV2, ETV4, FLI1, FOXO1, GABPA, GATA3, GATA6, GBF1, GLIS3, HDX, HOMEZ, IRF1, IRF2, IRF3, IRF7, IRF8, JUNB, KLF7, MAFB, MAX, MEF2A, MEF2B, MEF2C, MITF, MYBL1, MYC, NFATC1, NFATC2, NFE2L2, NFKB1, NR1D2, NR2F1, NR2F2, NR2F6, OTX1, PLAGL1, POU5F1, POU6F1, PRDM1, RARA, RBPJ, RELA, RHD, RORC, RUNX1, RXRA, SMAD2, SMAD3, SMAD4, SOX12, SOX2, SP1, SP100, SPDEF, SPI1, STAT5A, STAT5B, TCF12, TCF3, TCF4, THRB, USF2, VDR, YY1, YY2, ZBTB7A, ZEB1, ZEB2, ZIC1, ZIC2, ZNF519, ZNF691, ZNF692, ZNF740, ZNF8

Column: 41467_2021_24813_MOESM16_ESM.xlsx-Diff_SE_linked-gene_TPM-Symbol
Caption: altered SEs were identified (Supplementary Fig. 12f). As shown in Supplementary Figs. 13a and **14**  Supplementary Data 14
Genes (405): A4GALT, ABLIM1, ACBD5, ADAM8, ADAP1, ADCY7, ADM, AGTRAP, AHDC1, AHNAK, AHNAK2, AKNA, AMOTL2, ANG, ANO1, ANXA1, AOPEP, ARF6, ARHGAP9, ARHGEF1, ARHGEF10L, ARID5A, ATF4, ATN1, ATP2C1, ATP5F1D, ATP8B1, AZIN1, BAG3, BCL2, BCL2L14, BDKRB2, BMAL2, BMF, BOC, BRD2, C10orf105, C1orf116, C6orf132, C9orf50, CAPZB, CASZ1, CBX3, CCDC12, CCDC57, CCDC85C, CCDC88C, CCND1, CCND2, CCR3, CCR6, CD2, CD34, CD44, CD5, CD74, CD82, CDC42EP1, CDC42SE2, CDH1, CDK5R1, CDKN2C, CEBPA, CEBPD, CELF2, CHLSN, CHST11, CIITA, CITED2, CLDN4, CNBP, COTL1, CRYAA, CSNK1A1, CSNK1E, CTBP2, CTNNBIP1, CTNND1, CTSD, CTSZ, CTTN, CUEDC1, CWH43, CXCR4, CYP24A1, CYTIP, DAD1, DDX6, DGLUCY, DNAJB6, DNMT3A, DSP, DUSP2, EDAR, EEIG1, EGLN2, EHD1, EHF, EML4, EMP1, EN1, EPB41L1, EPHA2, EPPK1, ERRFI1, ESYT2, ETS2, FAAP20, FADD, FAM117A, FAM20C, FAM78A, FBXL14, FCGR2A, FCGR3A, FCMR, FGD3, FGF19, FGF3, FJX1, FKBP5, FMNL1, FNDC3B, FOXA1, FOXP1, FRAT1, FSCN1, FYB1, GATA5, GATD3, GFOD1, GNAI2, GNAS, GPR132, GPRIN3, GPT2, GRAMD1A, GRHL2, GSN, GTF2IRD2B, H3C14, H6PD, HAAO, HCST, HDGF, HK2, HLA-DMA, HLA-DOA, HLA-DRB1, HMGA1, HOXA2, HSP90AA1, HSPE1-MOB4, HSPG2, ID2, IER5L, IGF2BP3, IKZF1, IL10RA, IL16, IL1R2, IL1RN, IL4R, IMPA2, INTS1, IQSEC1, IRX4, IRX5, ITGA5, ITGB7, ITPR3, ITPRIP, JADE2, JAG1, JARID2, KBTBD2, KHDRBS2, KLF2, KLF3, KLF5, KLF9, KLHL21, KLHL6, KRTAP5-10, LAPTM5, LBH, LDHA, LDLR, LGALS3, LGALS7B, LHFPL7, LIMS1, LITAF, LMNA, LMO4, LONRF1, LRP5, LSP1, LTO1, LY6D, LYST, LZTS2, MALL, MAML3, MAP3K1, MAP3K14, MAPKBP1, MAST4, MAT2B, MCF2L, MEIS1, MFHAS1, MINK1, MMP25, MOB3A, MRPL33, MRPL37, MRPS18A, MRPS18B, MST1R, MTUS1, MUC4, MYEOV, MYO18A, MYOF, NCF2, NCLN, NDST1, NEK6, NFIB, NFIC, NFIX, NIBAN2, NNMT, NOL4L, NR1D1, NRP2, NSMCE1, ORAI2, OSM, OVOL1, PAQR7, PAX5, PAX9, PDCD4, PDE4B, PDGFRA, PDLIM4, PEDS1, PERP, PHF19, PHYHD1, PISD, PLEKHF1, PLEKHG3, PLEKHG6, PLLP, PLXNB2, PMEPA1, POTEA, PPL, PPM1F, PRKAR1B, PROC, PSCA, PSMA6, PSMC4, PTPN7, PVRIG, PWWP2B, PYGB, RAB11FIP4, RALGDS, RAPGEF1, RAPGEF5, RASA3, RASSF2, RCSD1, RELT, RESF1, REXO1, RFX2, RHOH, RND3, RNF166, RNF19A, RNF223, ROCK1, RPL35, RREB1, RUNX1, RUNX3, S100A9, SACK1D, SACK1G, SBNO2, SDC1, SDC4, SELPLG, SEMA3F, SEMA4C, SETD1B, SFN, SGMS1, SH3GL1, SHANK2, SHB, SIAH2, SIM2, SIPA1L3, SIRPA, SKIDA1, SLA, SLAMF1, SLC12A7, SLC1A2, SLC22A23, SLC35F6, SLC44A2, SLC45A4, SLC7A1, SLC7A5, SMAP2, SMARCA2, SMCHD1, SMURF1, SNX33, SOCS1, SOCS3, SORL1, SOX2, SOX4, SOX9, SPHK1, SPIDR, SPIN4, SPINT2, SPNS2, SPOCK2, SPSB1, SQSTM1, SRGN, SSC4D, ST3GAL1, ST3GAL4, ST6GALNAC6, STK10, STK17B, STN1, STX16, SYNCRIP, SYPL1, TAGAP, TBCD, TBX3, TCF7, TENT5B, TFAP2B, THEMIS2, THRA, THSD4, TMBIM1, TMC6, TMCC2, TMEM121, TMEM238L, TMSB10, TNFRSF13C, TNRC18, TOB1, TP73, TPCN1, TPCN2, TRA2B, TRAF3IP3, TREX1, TRIM29, TRIOBP, TRMT44, TSHZ2, TTC9, TUBA1C, VAV2, VDAC2, VEGFA, VPS37B, WASF2, WDR74, WIPF1, ZBTB7A, ZBTB7C, ZC3H12D, ZC3HAV1, ZFHX3, ZFP36L1, ZFP36L2, ZNF213, ZNF267, ZNF395, ZNF462, ZNF526, ZNF703, ZNF831, ZSWIM4, ZXDA

Column: 41467_2021_24813_MOESM9_ESM.xlsx-DEG_TPM-Cluster
Caption: expected, the expression of genes with nearby differential enhancers was generally positively correlated with H3K2**7**  Supplementary Data 7
Genes (5): C2, C3, C4A, C5, C6

Column: 41467_2021_24813_MOESM19_ESM.xlsx-CRC_mean_scores-TF
Caption: were displayed among the top rank-ordered TFs interacting with other predicted TFs (Supplementary Data **17**)  Supplementary Data 17
Genes (126): ARID5B, ATF4, BCL6, BHLHE40, CEBPA, CEBPB, CEBPD, DBP, DLX2, EGR1, EGR3, EHF, ELF1, ELF2, ELF3, ELF4, EN1, EN2, ETS1, ETS2, ETV6, FLI1, FOS, FOSL2, FOXA1, FOXC1, FOXJ1, FOXJ2, FOXK1, FOXO1, FOXO3, FOXP1, FOXP2, GATA3, GATA5, GFI1, GLI2, GRHL1, HES1, HIF1A, HIVEP2, HOXA2, HOXA9, HOXD13, IKZF1, IRF1, IRF2, IRF6, IRF8, IRX5, JUN, JUNB, JUND, KLF12, KLF13, KLF4, KLF5, KLF7, MAF, MAFB, MAFF, MAFK, MECOM, MEF2D, MEIS1, MEIS2, MNT, MYC, MYCN, NFATC1, NFATC2, NFE2L2, NFIB, NFIX, NFKB2, NR2F2, NR2F6, NR3C1, NR4A1, NR4A2, OSR1, PATZ1, PAX5, PAX9, PITX1, POU2F2, PRDM1, RARA, RARG, RFX1, RREB1, RUNX1, RUNX2, RUNX3, RXRA, SMAD3, SNAI2, SOX1, SOX10, SOX13, SOX2, SOX4, SOX9, SP1, SP2, SP3, SPI1, SREBF1, TCF3, TCF7, TCF7L2, TEF, TFAP2A, TFAP2C, TFCP2L1, TFEB, TGIF1, TP63, USF2, XBP1, YY1, ZBTB16, ZBTB7A, ZBTB7B, ZBTB7C, ZNF217
